Paper: PMC12128993
Source: Rummagene, which extracts columns of genes from supplementary tables. Genes are given as human symbols even where the study used another organism, and not in the table's order.

Column: jciinsight-10-173484-s116.xlsx-Tabelle1-Unnamed_1
Genes (828): A2ML1, AAK1, ABCA8, ABCC10, ABCC2, ABCD1, ACE2, ACOT1, ACOT9, ACRBP, ACSM4, ACTA2, ACTL8, ADAMTS17, ADARB2, ADCYAP1, ADD2, ADGRA3, ADH1B, ADH4, ADK, ADRA2B, AFF2, AFF3, AGBL1, AHCYL2, ALAS2, ALG13, ALK, ALMS1, AMER3, AMMECR1, AMMECR1L, ANK2, ANK3, ANKRD22, ANKRD33B, ANKRD36, ANKRD36C, ANO2, ANO3, ANOS1, ANTXR1, ANXA11, ANXA4, ANXA7, AP1S2, AP3M1, APEX2, APLF, APOBEC1, APOOL, AR, ARHGAP19, ARHGAP25, ARHGAP36, ARHGAP6, ARHGEF10L, ARHGEF12, ARHGEF4, ARHGEF6, ARHGEF9, ARID5B, ARL3, ARL6IP5, ARMCX5-GPRASP2, ARMH3, ARR3, ARSF, ARSH, ASB9, ASMT, ASPRV1, ATAD1, ATG4A, ATP11C, ATP13A2, ATP1B4, ATP2B3, ATP9B, ATRX, BANK1, BANP, BBS9, BCAP31, BCAS3, BCL11A, BCLAF3, BCOR, BCORL1, BICC1, BIN1, BLNK, BMPER, BMPR1A, BORCS7, BPGM, BRWD3, BSX, BTAF1, BTBD19, BTRC, C12orf57, C1D, C1QTNF5, C2orf42, C2orf68, CA5A, CA5B, CABCOCO1, CACNA1C, CALU, CAMK2D, CAMK2G, CAPG, CASK, CBL, CC2D2B, CCDC120, CCDC149, CCDC160, CCDC77, CCNB3, CCNJ, CCSER2, CD163L1, CD300E, CD300H, CD3E, CD8A, CDC34, CDCA7L, CDH23, CDHR1, CDK1, CDKL5, CENPE, CENPVL1, CENPVL2, CERS3, CFAP47, CFAP58, CFAP70, CFI, CHD4, CHMP3, CHN2, CHRDL1, CLCNKA, CLCNKB, CLEC1A, CLEC4C, CLMP, CLTRN, CMC4, CNKSR2, CNNM1, CNNM2, CNNM3, CNNM4, COL21A1, COL25A1, COL4A6, COL6A2, COPG2, COX15, CPEB2, CPEB3, CPVL, CREB5, CRHR2, CSMD1, CT47A1, CT47A2, CT47A3, CTDP1, CTNNA2, CTNNA3, CTPS2, CUX1, CXCR3, CXorf38, CXorf58, CYP17A1, CYP2C18, CYP2C9, DACH2, DAPP1, DARS1, DCAF8L2, DDX53, DGAT2L6, DHRS3, DIAPH2, DLG3, DLGAP2, DMD, DNAH11, DNAH6, DNMBP, DOCK1, DOK1, DPH7, DPP6, DPY19L1, DRD3, DRP2, DSCAM, DSCAML1, DUSP13B, DUSP29, DUSP9, DYSF, EDA, EDA2R, EEPD1, EFHC2, EIF5B, EIPR1, ELMO1, ELMOD3, ELOVL6, EMCN, EML5, ENOX2, ENTPD7, EOGT, EOLA2, EPHA2, ERC1, ERCC3, EXD3, EXOC2, EYS, F8, F8A3, FAAH2, FABP1, FAHD2A, FAM120C, FAM13C, FAM156A, FAM156B, FAM168B, FAM47A, FAM90A14, FAM90A18, FANCA, FAR1, FAS, FBXL7, FBXO42, FCN1, FER1L5, FFAR4, FGF13, FGF8, FGFRL1, FLNC, FOXN3, FRMD4B, FRMPD3, FRMPD4, FRYL, FTCD, FTHL17, FUNDC2, FXYD2, FXYD6-FXYD2, GABRA3, GAGE12G, GAGE12H, GALK1, GALP, GAPDH, GARIN1B, GATD3, GBA3, GBF1, GCC1, GCNA, GCOM1, GGA3, GLRA2, GNL3L, GOLGA6L4, GPAT2, GPC3, GPM6B, GPR39, GPRC5C, GRB2, GRID1, GRID2, GRIK4, GRK5, GRM8, GRPR, GRTP1, GSE1, GTF2H2, GTF2H2C, GTPBP6, GUCY2F, GZMM, H2AB3, H2AZ1, HAUS7, HAVCR1, HCFC1, HDAC8, HEATR4, HECTD2, HEPH, HERC4, HIBADH, HIF1AN, HK2, HKDC1, HLA-DQA1, HLA-DRA, HLA-DRB5, HNMT, HORMAD1, HPSE2, HS2ST1, HS3ST5, HS6ST1, HS6ST2, HSF2BP, HTR7, ICOSLG, IDE, IFFO1, IFITM3, IGF2BP3, IGSF21, IL1RAPL1, IL1RAPL2, IL33R, IL6, IL9R, ING4, INTS6L, IPMK, IQSEC2, IQSEC3, IRAK1, ITGB4, JAKMIP3, JAZF1, JHY, KANSL3, KANTR, KAT6B, KAZN, KCMF1, KCNE1, KCNG2, KCNIP3, KCNIP4, KCNMA1, KCNMB2, KDM6A, KIF11, KIF4A, KLF8, KLRB1, KLRC1, KLRC2, KLRF1, KMT2A, KNL1, LAGE3, LCOR, LCORL, LCT, LDB2, LDB3, LEP, LGI1, LHFPL1, LHPP, LIMS2, LINS1, LIPA, LIPC, LIPF, LIPM, LMF1, LMOD3, LOC102723996, LOC102724023, LOC102724159, LOC102724652, LOC105373146, LOC124903761, LOC124904790, LOXL3, LRIT2, LRIT3, LRMDA, LRRC23, LRRC37A2, LRRTM4, LTBP1, LYG1, LYG2, LZTS2, MAGIX, MAL, MAMLD1, MANBA, MAOA, MAOB, MAP3K15, MAP3K19, MAP3K2, MAP3K7, MAP4K4, MAP7D2, MARCHF5, MATCAP2, MCF2, MCM10, MCM6, MCU, MCUB, MDFIC2, MEIS1, METAP1, MFRP, MFSD12, MGAT5, MGAT5B, MICU1, MID1, MIF4GD, MINPP1, MKLN1, MMP16, MRPS5, MRPS7, MSN, MTERF4, MTHFD2L, MTM1, MTMR8, MTURN, MUC2, MXRA5, MXRA7, MYO15B, MYO7B, MYOM2, MYPN, MYZAP, MZT2B, NANOGNB, NAP1L2, NBDY, NBPF14, NCKAP5, NDUFA9, NECTIN1, NEXMIF, NFATC1, NFKB1, NHS, NHSL2, NLGN4X, NOD1, NOTCH2NLB, NPAS2, NPIPB9, NPNT, NPSR1, NRF1, NRG3, NRK, NUTM2D, NUTM2E, NXF2B, NXF3, NXPH2, OAF, OPHN1, OPN1SW, OR2G6, OR2T5, OR4F5, OR4M2, OR52N5, OR56A3, OR56A4, OSBPL3, OTC, OTOP2, P2RY10, P4HA1, PABPC1L2A, PADI1, PADI2, PADI3, PADI4, PADI6, PAIP2B, PAK3, PALD1, PANK1, PAPSS1, PARD6G, PARP11, PCDH11X, PCDH15, PCGF3, PCGF5, PCMTD2, PCSK6, PCYOX1, PDE1C, PDE4DIP, PDGFD, PDZD2, PDZD7, PEX5, PGK1, PHEX, PHF8, PHKA2, PHYHIPL, PIK3AP1, PITPNM3, PIWIL1, PKD2L1, PLAC1, PLCE1, PLEKHA8, PLEKHB2, PLEKHM2, PLGLB1, PLS3, PLXNA3, PNMA6E, POF1B, POFUT4, POLA1, POLR2D, POLR3A, POT1, POTEE, POU2F3, PPARGC1A, PPEF1, PPIAL4A, PPP1R3F, PPP3CA, PPP3R1, PRAF2, PRB3, PRB4, PRCD, PRDM16, PRDM2, PRH1, PRH1-TAS2R14, PRKCQ, PRKCZ, PRKX, PROKR1, PROM1, PROM2, PRPS1, PRXL2A, PTCH2, PTPN6, PTPRD, PTPRQ, PUDP, PWP2, PWWP3B, QDPR, R3HCC1L, R3HDM1, RAB28, RAB39B, RAB3GAP1, RAB9B, RAP1GDS1, RAPGEF5, RARB, RBFOX1, RBM26, RBM28, RBM41, RBP4, RCC2, RECQL5, REEP1, REEP3, REPS2, RETSAT, RFX8, RGPD1, RGPD2, RHOBTB1, RHOXF2, RIMBP2, RIMKLA, RLIM, RMND5A, RNF103-CHMP3, RNLS, RPGR, RPH3AL, RPN2, RPS24, RPS6KA2, RPS6KA3, RPS6KA6, RPS6KC1, RTKN2, RTL4, RTL9, RUMY3, SALL3, SAP130, SAP30BP, SATL1, SCN2B, SCRN1, SDK2, SEC24C, SEC31B, SEC63, SEL1L3, SEPTIN6, SEPTIN7, SFTPB, SFXN3, SFXN5, SGPL1, SH2D1A, SH2D4B, SH3KBP1, SH3PXD2A, SIK1, SLC12A7, SLC16A12, SLC16A2, SLC25A16, SLC25A34, SLC29A3, SLC2A14, SLC38A12, SLC39A11, SLC39A8, SLC44A5, SLC4A5, SLC66A2, SLC6A12, SLC6A13, SLC9A2, SLC9A7, SLCO1C1, SLIT1, SLIT2, SLK, SMIM35, SMIM5, SMIM9, SMPX, SND1, SNED1, SNRPG, SORCS1, SORCS3, SORL1, SPATA21, SPATC1, SPEN, SPIN2A, SPIN3, SPRY3, SRP68, SSX1, ST3GAL5, ST6GALNAC1, ST6GALNAC2, STAG2, STAMBPL1, STARD8, STEAP1B, STIM2, STK31, STK32C, STOX1, STPG2, STRIP2, STS, STYK1, SUFU, SUPV3L1, SUV39H1, SYN1, SYP, SYTL3, SYTL5, SZRD1, TACR1, TACR3, TAF1, TAF9B, TAFA1, TAFA4, TAS2R31, TBC1D12, TBC1D19, TBC1D3G, TBCEL, TBCEL-TECTA, TBCK, TBL1X, TBX20, TCF7L1, TECTA, TENM1, TENT5D, TET1, TET3, TEX11, TFAM, TFE3, TGFA, THOC2, THRB, THSD7B, TIMP1, TLCD5, TLL2, TLX1, TM2D3, TM9SF3, TMEM127, TMEM150A, TMEM164, TMEM182, TMEM187, TMEM209, TMEM26, TMEM47, TMEM52B, TMEM63C, TMEM82, TMPRSS13, TMPRSS4, TMSB10, TNPO3, TRA2A, TREX2, TRIM43, TRIM49C, TRMT2B, TRPC5, TRPC6, TRPM3, TSGA10, TSPAN33, TSPAN5, TTC34, TUBA3E, TUBGCP2, TULP4, TWIST2, UBA3, UBASH3B, UBE2D1, UBE2E2, UBL4A, UGGT1, UNC5B, URI1, USH1G, USP31, USP39, USP54, USP9X, UTP14A, VAMP7, VCL, VCX3B, VEGFD, VGLL1, VPS13D, VSIG4, VWA3B, VWF, WAPL, WAS, WBP1L, WDR45, WDR64, WIPF3, WNT8B, XAGE2, XKRX, XPR1, ZBED4, ZC3H12B, ZCCHC13, ZCCHC4, ZDHHC15, ZFP92, ZMIZ1, ZNF157, ZNF276, ZNF280C, ZNF324B, ZNF41, ZNF469, ZNF503, ZNF638, ZNF674, ZNF705A, ZNF705B, ZNRF2, ZRANB3, ZRSR2

Column: jciinsight-10-173484-s117.xlsx-Tabelle1-Unnamed_18
Genes (410): ABCA3, ABCA5, ABCB1, ABCC5, ABR, ACKR2, ACSF3, ACTN1, ADAMTS10, ADAMTS19, ADAP1, ADARB2, ADCK5, AFAP1, AGBL2, AGBL4, AGMO, AGRN, AJAP1, AKR1C4, ANKFY1, ANKRD11, ANKRD62, ANO2, AP3D1, ARHGAP15, ARHGAP44, ARHGEF10, ART1, ASTN1, ATP11A, ATP13A4, ATP5F1A, ATRNL1, AXDND1, BABAM2, BAHCC1, BCL11A, BDH1, BICC1, BICRA, BID, BMP7, BRSK2, C12orf56, C13orf46, C3, C6orf15, C9, CABLES1, CABLES2, CACHD1, CACNA1C, CACNA1E, CACNA1I, CAMKK2, CAMSAP2, CARS2, CASZ1, CBFA2T3, CCDC102B, CCDC183, CDH15, CDH4, CDKAL1, CELF4, CEMIP2, CENPE, CEP170B, CEP350, CEP72, CFAP251, CFAP46, CHCHD6, CHID1, CHLSN, CHMP1A, CHODL, CIMAP1D, CNBD1, CNTNAP2, CNTNAP5, COL18A1, COL20A1, COL28A1, COL4A3, COL5A1, COX7B2, CPA6, CPED1, CPNE5, CRACR2A, CROCC2, CRTC1, CSF2RA, CSMD1, CSNK1D, CT47A7, CTBP1, CTNND2, CUL2, CUX2, CYLD, CYP4F11, DAZ1, DCLK2, DHRSX, DIP2C, DLGAP2, DMXL1, DNAJB6, DOCK2, DOCK5, DOCK8, DOK6, DPF3, DPP6, DPP7, DSPP, DYNC2I1, EFCAB6, EHMT1, EIPR1, ELL2, EPHA4, ERAP1, ERCC8, ERICH1, ESRRG, ESYT2, EVA1C, EXD3, F7, FAM161A, FAM20C, FAM53A, FARP1, FGF3, FIRRM, FMN1, FMO3, FOXP1, FRMD4A, FRYL, FSTL4, FSTL5, FTCD, GABRB3, GALNT9, GALNTL6, GET4, GHR, GNA12, GOLGA3, GOLGA6L1, GOLGA6L22, GPC5, GRAMD4, GRID2, HACL1, HAUS1, HCN2, HIVEP3, HRNR, IL17RD, INPP5A, IRAG2, ITGA1, ITGAE, IVD, KCNIP3, KCNQ4, KIF16B, KIF26B, KLRG2, KRT40, LAMP1, LARGE1, LARP4B, LHFPL6, LHPP, LINGO2, LMF1, LMNB2, LOC112268044, LOC124901645, LOC124901807, LOC124903090, LOC124903442, LOC124905352, LRMDA, LRRK2, LTBP1, LYPD6B, MACROD2, MAML2, MAP3K1, MAST4, MBP, MCTP2, MEGF6, MICAL3, MINAR1, MORC2, MPPED1, MROH1, MROH5, MROH9, MSLN, MTMR3, MUC6, MYDGF, MYOM2, MYRIP, MYT1, MYT1L, NAA15, NAALADL2, NAT1, NBPF10, NCBP2L, NCKAP5, NCOR1, NEURL1B, NFATC1, NFILZ, NHEJ1, NKD1, NLRP4, NOMO3, NPEPPS, NPHP4, NPIPB11, NPR3, NRG1, NRG3, NRXN3, NT5DC4, NTM, NTSR1, OR1F1, OR2A5, OR7D2, OR8G1, OR8U1, OSBPL1A, OSBPL5, P2RY8, PACRG, PACSIN2, PALM, PASD1, PCBP3, PCDH9, PDGFRA, PDIA2, PDK1, PDXDC1, PDXK, PERCC1, PERM1, PHACTR2, PHACTR3, PHC3, PHF21B, PHTF2, PIGK, PKD1, PKP3, PLCH2, PLD5, PLEKHG4B, PLGRKT, PLXNA4, PPFIA2, PPM1L, PPP2R2C, PPP6R2, PRKAG2, PRKCZ, PRLR, PROZ, PTK6, PTPRG, PTPRN2, QTGAL, RAB38, RAB3C, RADIL, RAP1GAP2, RAPGEF1, RARS1, RASA3, RBFOX1, RBFOX3, RFX2, RGPD3, RGS12, RGS17, RIMBP2, RIN2, RNF213, RNGTT, ROBO2, RPH3A, RPH3AL, RPS6KA2, RSPH1, RSU1, RUNX2, RYR2, SAMD11, SART1, SCEL, SDCCAG8, SHC2, SIGIRR, SIM1, SKI, SLAIN2, SLC10A7, SLC14A2, SLC16A3, SLC19A1, SLC22A1, SLC22A23, SLC26A4, SLC35A5, SLC4A10, SLC9A3, SLC9D1, SLCO4A1, SLF1, SMAP1, SMCO2, SMOC2, SMYD4, SNTG2, SOBP, SOD2, SORCS2, SOX5, SPDYE16, SPRED2, SRGAP3, SRPK2, STAT3, STAT4, STAU1, STK32B, STOX2, SUN1, SUSD4, SWAP70, SYNE1, SYNJ1, SYSRN, SYTL3, TAF4B, TBC1D3H, TCF20, TCF3, TCHH, TCP11, TENM3, TERT, TFAP2D, TFCP2L1, TFDP1, TJP1, TMC6, TMEM120B, TMEM163, TMEM175, TMEM243, TMEM38A, TMEM87B, TMIE, TMTC2, TNK2, TOR1AIP2, TRAPPC9, TRIM16, TSPEAR, TTC34, TTLL8, TUBGCP2, UCN3, ULK1, VAV3, VIPR2, VPS13B, VPS53, VPS8, WDR37, WNT8B, XYLT1, YTHDC2, ZBED3, ZBTB20, ZBTB45, ZC3H12D, ZFHX3, ZFPM1, ZMYND19, ZNF107, ZNF469, ZNF787, ZSCAN22, ZSCAN23
